Source: Rummagene, which extracts columns of genes from supplementary tables. Genes are given as human symbols even where the study used another organism, and not in the table's order.

Genes (8): DOCK11, FBN2, FLVCR2, GCA, GCG, GUCY2C, QPCT, SFXN1
Column: 12864_2015_Article_1951.nxml--Codon_1
Caption: thymine in the third position were overused when compared to other synonymous codons (Table **4**)  Relative synonymous codon usage (RSCU) and overall average of codon usage in the PCGs of Cx. coronator, Cx. usquatus, Cx. camposi, and Cx. usquatissimusTCTTCCTCACCTCCCCCACCGACTACCACAACGGCTGCCGCAGCG

Paper: PMC4618934
